Paper: PMC9047329
Gene lists read by software from the paper's tables and supplementary files (Rummagene). Names were converted to human gene symbols, whatever the organism studied; row order is not kept.

Column: 13059_2022_2673_MOESM4_ESM.xlsx-in_vivo_T_N_DEGs-Gene
Caption: epithelial cell markers. Basic information for these genes can be found in Additional file **4**  Additional file 4: Table S3
Genes (170): ACE2, ADH1C, AHNAK2, ALOX5, ANXA1, ARHGAP29, ARHGAP4, ARID3A, ASCL2, AZGP1, B3GNT7, BAMBI, BEST2, BMP4, BOK, BST2, C2, CA1, CA9, CAVIN1, CCDC85B, CD177, CDA, CDC25B, CDH3, CEACAM6, CHP2, CLCA1, CLDN1, CLDN8, CMTM7, CPM, CXCL1, CXCL2, CXCL3, CXCL8, CYP2W1, DDIT4, DEPP1, DHRS11, DPEP1, DUOX2, DUSP2, DUSP4, DUSP5, EDIL3, ELOVL5, EMP1, EPSTI1, ETV4, FABP6, FLNA, FOSL1, FOXQ1, FXYD5, GCG, GK, GLIPR2, GPRC5A, HEPACAM2, HILPDA, HKDC1, HLA-G, HOXD13, HSD11B2, HSPA6, IFI6, IFITM1, IGLL5, IL1R2, IL32, IL33, INPP5D, ISG15, JCHAIN, KLK10, KRT17, KRT23, KRT7, KRT80, LAMA4, LAMA5, LGALS1, LGALS2, LY6E, LY6G6D, LYZ, MAP3K20, MMP7, MS4A12, MSLN, MT1E, MT1F, MT1G, MT1H, MT1M, MT2A, MUC4, MYEOV, NICOL1, NXPE1, NXPE4, OSBPL3, PDLIM7, PDP1, PHLDA1, PIGZ, PITX1, PLAAT3, PLAUR, PLIN2, PMEPA1, PRAP1, PROCR, PRSS22, PRSS23, PTP4A3, PYY, QPCT, RARRES2, REG1A, REP15, RHOD, S100A4, SCD, SCN9A, SCNN1B, SERPINB5, SERPINE2, SFXN3, SI, SLC28A2, SLC2A1, SLC39A10, SLC4A4, SLC60A1, SLC6A20, SLCO1B3, SMOX, SNTB1, SPON1, SPON2, ST6GALNAC6, STOM, SULT2B1, TACSTD2, TCEA3, TESC, TGFBI, TGM2, TIMP1, TIMP2, TIMP3, TM4SF1, TMC8, TMEM265, TNFAIP2, TNFAIP3, TNFRSF12A, TNS4, TRIB3, TRIM29, TRPM2, TSPAN7, TUBB3, UBD, UGT2A3, VSIG2, VSNL1, ZFAND2A

Column: 13059_2022_2673_MOESM4_ESM.xlsx-function_of_DEGs-Gene
Caption: epithelial cell markers. Basic information for these genes can be found in Additional file **4**  Additional file 4: Table S3
Genes (30): AHNAK2, ANXA1, BAMBI, BMP4, CA1, CEACAM6, CLCA1, CLDN8, CXCL1, DUOX2, FABP6, FLNA, GCG, IFITM1, LAMA5, MMP7, PHLDA1, PLAAT3, PYY, S100A4, SCD, SERPINE2, SI, TACSTD2, TESC, TGFBI, TIMP1, TIMP3, TNS4, TRIM29

Column: 13059_2022_2673_MOESM4_ESM.xlsx-celltype_specific_genes-Gene
Caption: epithelial cell markers. Basic information for these genes can be found in Additional file **4**  Additional file 4: Table S3
Genes (12): CA1, CA2, FABP1, LGR5, MUC2, OLFM4, PTPRC, SI, SOX9, TFF3, THY1, VIM

Column: 13059_2022_Article_2673.nxml--Antibody
Caption: EPCAMCDX2Villin (VIL1)CEACAM6MKI67SOX9Vimentin (VIM)
Genes (5): CDX2, CEACAM6, EPCAM, MKI67, SOX9
